Gene lists read by software from the paper's tables and supplementary files (Rummagene). Names were converted to human gene symbols, whatever the organism studied; row order is not kept.

Genes (8): BMP4 LOXL3 COL9A1 COL11A2 COL9A3 COL11A1 COL9A2 COL2A1
Column: 41433_2021_Article_1776.nxml--Gene
Caption: In 20**1**  The Stickler syndromes and allied collagenopathiesCOL2A1COL11A1COL11A2COL9A1COL9A2COL9A3BMP4LOXL3

Paper: PMC8491173
